Source: Rummagene, which extracts columns of genes from supplementary tables. Genes are given as human symbols even where the study used another organism, and not in the table's order.

Genes (8): ATP5PF, F10, F2, F3, F5, F7, F8, F9
Column: fvets-11-1495745.nxml-Table_1-Strains; fvets-11-1495745.nxml-Table_2-Strains; fvets-11-1495745.nxml-Table_3-Strain; fvets-11-1495745.nxml-Table_4-Strain

Paper: PMC11647957
